Source: Rummagene, which extracts columns of genes from supplementary tables. Genes are given as human symbols even where the study used another organism, and not in the table's order.

Genes (11): GSK3B, PTPN11, CDK2, NQO1, MAPK14, PRKACA, PLK1, KAT2B, JAK2, GSTT2B, PIK3CG
Column: pharmaceuticals-18-00836.nxml-Table_1-Gene_Symbol

Genes (7): HAVCR1, SOD3, MAPK14, CAT, IL6, CCL2, IL10
Column: pharmaceuticals-18-00836.nxml-Table_5-Gene

Paper: PMC12196209
